Paper: PMC10651766
Source: Rummagene, which extracts columns of genes from supplementary tables. Genes are given as human symbols even where the study used another organism, and not in the table's order.

Column: BLOOD_BLD-2022-018602-mmc2.xlsx-Table_S2_-_Patient_mutations-Unnamed_1
Caption: Supplemental Tables
Genes (24): ASXL1 BCOR BRCA2 CUX1 DNMT3A IDH2 IKZF1 KIT KRAS NRAS PDGFRA PIK3CD PTPN11 RTEL1 RUNX1 SF3B1 SRSF2 STAG2 STIM1 TERT TET2 TP53 WT1 ZRSR2

Column: BLOOD_BLD-2022-018602-mmc2.xlsx-Table_S7_-_genes_for_bulk_VAFs-Table_S7_Genes_for_bulk_VAFs
Caption: Supplemental Tables
Genes (145): ABL1 ABRAXAS1 ALK ARID1A ARID2 ASXL1 ASXL2 ATRX BAP1 BCL10 BCL2 BCOR BCORL1 BRAF BRCC3 CALR CBL CDK4 CDKN1B CDKN2A CDKN2B CDKN2C CEBPA CHEK2 CREBBP CRLF2 CSF1R CSF2RB CSF3R CSNK1A1 CTCF CTNNB1 CUX1 DDX23 DDX4 DDX41 DDX54 DHX33 DICER1 DNMT3A DNMT3B EED EGFR EP300 ETNK1 ETV6 EZH2 FBXW7 FGFR2 FLT3 GATA1 GATA2 GFI1 GNAS GNB1 H3-3A H3-3B HIPK2 HRAS IDH1 IDH2 IRF1 IRF4 IRF8 JAK2 JAK3 JARID2 KDM5C KDM5D KDM6A KIT KMT2A KMT2C KRAS LUC7L2 MGA MPL MYC NF1 NF2 NFE2 NFE2L2 NIPBL NOTCH1 NOTCH2 NPM1 NRAS NSD2 NXF1 PAX5 PDSS2 PHF6 PHIP PIK3CA PPM1D PRPF40A PRPF40B PRPF8 PTEN PTPN11 PTPRF RAC1 RAD21 RAD50 RAD51 RASGRF1 RB1 RBBP4 RHOA ROBO1 ROBO2 RRAS RUNX1 SAMHD1 SETBP1 SETD2 SETDB1 SF1 SF3A1 SF3B1 SH2B3 SMC1A SMC3 SMG1 SPRED2 SRCAP SRSF2 STAG1 STAG2 STAT3 STAT5A SUZ12 TENT4B TERT TET2 TP53 TYW1 U2AF1 U2AF2 WT1 YLPM1 ZBTB33 ZMYM3 ZNF318 ZRSR2

Column: BLOOD_BLD-2022-018602-mmc2.xlsx-Table_S7_-_genes_for_bulk_VAFs-Unnamed_1
Caption: Supplemental Tables
Genes (110): ABCB1 ABCG2 ABL1 ALAS2 ANKRD26 ASXL1 ATM ATR AXL BCOR BCORL1 BRAF BRCA1 BRCA2 BRD4 CALR CBL CCND2 CDA CDKN2A CEBPA CSF1R CSF3R CTC1 DAXX DCK DCLK1 DDX41 DIS3 DKC1 DNAJC21 DNMT3A ERCC6L2 ETV6 EZH2 FBXW7 FLT3 GATA1 GATA2 GATA3 GNAS GNB1 H1-4 HRAS IDH1 IDH2 IKZF1 IL7R JAK1 JAK2 JAK3 KDM6A KIT KMT2A KRAS LIG4 MECOM MED12 MPL MYD88 MYSM1 NOTCH1 NPM1 NRAS PARN PDGFRA PHF6 PIK3CD PIK3CG PLCG2 PPM1D PRF1 PRKCB PRKD3 PTEN PTPN11 PTPRT RAD21 RAF1 RPL11 RPL35A RPL5 RTEL1 RUNX1 SAMD9 SAMD9L SAMHD1 SBDS SETBP1 SF1 SF3A1 SF3B1 SMARCA2 SMC1A SMC3 SRP72 SRSF2 STAG2 STIM1 SYK TERT TET2 TINF2 TP53 TYK2 U2AF1 U2AF2 WAC WT1 ZRSR2
